Paper: PMC11540702
Gene lists read by software from the paper's tables and supplementary files (Rummagene). Names were converted to human gene symbols, whatever the organism studied; row order is not kept.

Column: fimmu-15-1480041.nxml-Table_2-Marker
Genes (8): CCR9, CD14, CD19, CD27, CD38, CD70, NCAM1, SPN
